Gene lists read by software from the paper's tables and supplementary files (Rummagene). Names were converted to human gene symbols, whatever the organism studied; row order is not kept.

Genes (7): PCK2, LIN9, TPI1, FAS, KHK, A4GALT, PDC
Column: fbioe-08-00762.nxml--Abbreviation
Caption: were recorded as the end points for the analysis. The results are displayed in **Table 6**  Results for sensitivity analysis of rate constants in Section Hepatocytes (SH)KHKaldBTPITriPKPEPCKPDCFASboxiTGSLply

Paper: PMC7388684
